Paper: PMC7517826 (part 12 of 13)
Gene lists read by software from the paper's tables and supplementary files (Rummagene). Names were converted to human gene symbols, whatever the organism studied; row order is not kept.

Column: 13045_2020_941_MOESM18_ESM.xlsx-P-extra2-Remission-Unnamed_7
Caption: most cells in P-extra 1-post overlap with normal cells (Fig. 5a and Supplementary Table **9**)  Additional file 18: Table S9. Marker genes in UMAP pre and post regimen
Genes (675): RBM8A, ZFP36L2, CTSS, CTSC, BANF1, MZB1, NME4, AHSP, KLRD1, ITM2B, ILF2, TUBA1B, ARPC3, SEC62, DBI, RPS27A, ANXA1, CCL4, GZMB, HBB, AKR1C3, PDIA6, ISG15, EEF1D, RPL7A, TMSB4X, CYCS, NHERF1, SUB1, CD3D, REXO2, TXN, PRF1, SRP14, SRI, RPS27L, C11orf58, EXOSC8, ATP5MC3, UQCR10, HLA-A, MT-ND4, MACROH2A1, RPL22, RPL11, MRPL33, GZMA, SDF2L1, RHCE, CD74, RPS3, CENPW, SDHD, NPM1, SNRPD2, PRSS57, SNRPD3, VDAC3, HSPB1, SEC61G, AK6, AP2S1, RPS15A, NDUFS8, ATP5MG, NHP2, HLA-C, CSF3R, IL32, OST4, PRDX5, CD37, MSN, ALDOA, BOLA3, RPS16, B2M, MRPL27, LCP1, PRDX1, JCHAIN, H2AZ1, CALR, RPA3, ACTB, MT-ND4L, NPC2, FCER1G, MRPS21, UBE2D3, CAP1, CD24, CD247, CD63, CIRBP, SUMO1, ATP5MC2, EEF1A1, LITAF, RPL9, PLAAT4, MPO, SLC25A37, RPL36AL, TRMT112, LXN, CYSTM1, OAZ1, ATP5PB, SF3B5, COX5B, HNRNPA1, NDUFB3, EMP3, RPS29, APOBEC3G, HMGA1, MT-ND1, CD36, MYL6, SNRPE, CCL5, SERF2, ATP6V1G1, S100A6, RPL38, OSTC, S100A12, EIF5B, SNRPB2, CHCHD2, RPL35, PRR13, RPS27, PTMA, RPL7, RGL4, FOS, EIF3H, RNF181, RPL21, ANAPC16, HNRNPC, TUBB, PPIB, SRSF7, MSRB1, RPL39, FPR1, RPL18, GYPA, S100P, PPIA, SERP1, MDH1, NDUFA8, POLR2L, DYNLL1, PSMB3, APRT, RAC2, HBD, NKG7, PLPP5, MT-CO2, TCP1, LAPTM5, NUTF2, CAMP, HNRNPU, SERBP1, CLC, NDUFA13, SSR2, BSG, DDX5, S100A8, ARLN, LGALS1, PLEK, SMIM1, LAMTOR5, ATP5PF, RPS8, IGLL5, RPS26, SAP18, LSM3, SEC11C, RHAG, CRISP3, TMEM258, ARL4C, CLIC1, RPL13, RPS7, CCT6A, CD53, FAM178B, CTSG, SLC4A1, MMP8, CORO1A, TALDO1, RBIS, VIM, FKBP2, MCEMP1, NDUFA6, RPL10A, RPL28, FOLR3, PRDX3, RNASE3, CTSW, SUPT4H1, RPL23A, ANXA3, STMN1, CA2, C12orf75, ATG3, ARHGDIB, SON, MT-ATP8, PSMA2, RPLP2, SSBP1, ATP5MC1, TXNDC17, RPL41, POMP, GYPC, RPL8, ELANE, LDHB, ACTG1, EIF2S2, GRN, RPL29, MRPL13, NUCLEOLIN, SELL, RPS11, RPS10, NDUFA12, PSMB7, ITM2C, ANP32A, GTF3A, MYDGF, YBX1, SNRPF, HSP90AB1, HMGN2, LSP1, EEF1E1, RPL19, HBG2, PGLYRP1, PSMB1, MRPS18C, SELENOK, NDUFB6, CKS2, ARPC1B, COX7B, GNG5, RBX1, CTSD, LSM7, CACYBP, APOBEC3C, HSPD1, EIF1, PFN1, ATP5F1E, MT-CYB, RPL35A, ALOX5AP, MIF, ALAS2, RPL10, TSPO, ABRACL, HERPUD1, RPL34, RPS4X, IL2RG, DUT, SYNGR1, MRPS15, HEBP1, CST7, RPS12, RPSA, C19orf53, EIF3K, LIMD2, UQCC2, SSB, PADI4, MT-ND2, FTH1, PCBP1, RPL4, RPL27, ENY2, COX7A2, ELOB, SLC25A5, SLPI, BST2, S100A9, RPLP0, TPT1, FCGR3B, ZNF706, NAP1L1, RPL22L1, MT-ND5, MPC2, MMP9, FCN1, IFI6, HBA2, TMED9, IFITM1, GSTP1, ATP5F1A, UQCRB, RPS9, ATP5MJ, EIF3I, SLC25A39, GMFG, CARD16, RPL32, RPS17, EVL, CCT2, QPCT, GYPB, CD44, TXNIP, HMGB2, MT-CO3, ETFB, RPS5, MYL12A, TRAPPC1, FBXO7, UBC, MRPL51, IFITM3, TFRC, GSTO1, SLIRP, CA1, COX6C, GZMH, HSPE1, UCP2, PSMB5, PRDX4, MICOS10, UBL5, PSME1, CD2, PLBD1, MRPL20, SNRPD1, BLOC1S1, ITGB2, GPSM3, PPA1, H2AZ2, RPL15, GNLY, GLRX, PTGES3, TAGLN2, AK2, RPL12, TIMM13, HNRNPK, HMGB1, RPS14, PSME2, MTDH, RACK1, MT-ND3, HBM, RETN, TRAF3IP3, SOD1, NDUFAB1, RPL5, HBA1, TMBIM6, SF3B6, ATP5MF, CSTA, TOMM7, MORF4L1, PRDX2, RPL26, RPL13A, GUK1, PCLAF, PA2G4, RPL3, CEACAM8, ATP5IF1, CIAO2A, CD79A, ARHGDIA, ANAPC11, PHB1, NDUFC2, NDUFB2, BTF3, CEACAM6, NAA38, LYZ, NOP58, SEC61B, METAP2, NOP10, NDUFA2, MNDA, MGST3, CD52, RPL36A, SLC25A6, CD59, RANBP1, DEFA3, RPS19, NDUFC1, COMMD6, HCST, MS4A3, HOPX, PSAP, GIMAP7, CYC1, P4HB, MRPL57, RPL31, BLVRA, S100A10, COX6A1, HLA-E, SNRPC, NDUFS6, LST1, PSMB9, LTF, COX7C, CDA, COX8A, GTF2A2, SNRPG, MT-ATP6, DEFA4, MGST1, AIF1, EAF2, RPL6, IFI27, SNRPB, ATP5F1C, PGK1, MS4A6A, HSPA5, S100A11, HP, ANXA2, GAPDH, GIMAP4, LSM5, RPS24, DPY30, UQCRH, ARL6IP5, AZU1, EEF2, NDUFB9, PEBP1, TNFSF13B, RPS20, SPCS2, ECH1, NDUFB1, FAU, CYBB, MRPL22, PLAC8, CCNB1, PPP1CA, HSP90B1, RPS15, RPL18A, TIMM8B, UBB, RPS13, EMB, RAN, GADD45GIP1, RPL24, NDUFA1, HLA-DQB1, NCOR2, MT2A, CBX3, APMAP, ROMO1, ANP32B, DDX18, DAZAP2, PABPC1, RHOA, CYBA, ARPC2, RPS3A, RPS2, ATP5PO, MRPL21, RPL23, COXFA4, TKT, LTA4H, TMEM59, HEMGN, GTF3C6, TMEM14B, VPS29, SNU13, TPI1, ARPC5, RPL14, NME1, HSBP1, CST3, CAT, HMGN1, DNAJA1, SAT1, CALM1, COX5A, ATP5ME, UQCRQ, UROD, EEF1B2, RPS25, HLA-DRA, ESD, MRPL52, RPL37, PKM, NDUFB4, ENO1, CWC15, RPS23, RPS28, RTRAF, CD99, TMA7, RPL27A, HSP90AA1, UBA52, TPRKB, TYROBP, SRGN, FGFBP2, PSMB6, ID2, SPCS1, SUMO2, RPS18, RNASE2, HLA-DRB1, CKLF, HLA-DPA1, PSMA4, PARK7, TAF9, TFF3, COX4I1, RPLP1, IFITM2, VAMP8, HSPA8, BTG1, SRP9, DERL3, COX6B1, PTTG1, MYL4, PSMA7, PRTN3, DAD1, HINT1, RPL30, YWHAB, FTL, SH3BGRL3, BLVRB, HMBS, LCN2, SERPINB1, ISG20, ATP5PD, UQCR11, S100A4, DNAJC19, NDUFB11, SNX3, XBP1, C1orf162, ACP1, MS4A1, GNAS, NDUFS5, EIF3M, RPS6, SKP1, CALM2, HLA-DPB1, MT-CO1, POLR2I, ELOC, PSMA3, TMSB10, NDUFB8, NUCB2, H3-3B, SSR4, PFDN5, EDF1, SRSF3, PCNA, COPS9, EIF5A, SSR3, SPCS3, BPI, TXNL1, APOC1, RPL37A, HNRNPA2B1, FKBP11, GHITM, TMEM14C, MYL12B, ATP5F1B, IGFBP7, CX3CR1, LTB, NDUFA3, NDUFB7, ERH, CFL1, CNIH4, ATP5MK, RPS21, GCA, RPL36, FCGR3A, PSMA1, CKS1B, HLA-B, NACA, TCN1

Column: 13045_2020_941_MOESM18_ESM.xlsx-P20-Relapse-Supplementary_Table_9-3_Marker_genes_of_P20_in_UMAP_pre_and_post_regimen; 13045_2020_941_MOESM18_ESM.xlsx-P20-Relapse-Unnamed_7
Caption: most cells in P-extra 1-post overlap with normal cells (Fig. 5a and Supplementary Table **9**)  Additional file 18: Table S9. Marker genes in UMAP pre and post regimen
Genes (644): CD9, FCGR3A, CMTM2, RPLP0, LTB, PLPP5, MTHFD1, LAIR2, CLEC7A, NEXN, RHEX, FCRL5, RRM2, C1QBP, CPOX, CKS2, CTHRC1, ADAM8, CCL4, TCN1, CD68, TXNDC15, IL32, TUBA1C, CD36, ASGR1, TRMT6, XRCC6, PPA2, CHST12, KPNA2, HMBS, DEFA4, HMGB3, NOP16, MRPL14, DERL3, MGST3, CAMP, CHIT1, CLEC4E, GYPA, CHAC2, CA1, PEBP1, SLPI, SERPINI1, GTSF1, SRGN, PPIG, CTSB, PTTG1, PRTN3, METAP2, SCNN1B, ARV1, CPNE3, SOX4, NUP37, ORM1, LILRB2, COMMD4, CDC20, RNASE2, KIF20B, SULT1A1, HLA-DPB1, DTYMK, CENPM, GFUS, BUB1B, IFITM3, CSE1L, FPR2, SULT1B1, C9orf40, KCNH2, HLA-DRB1, HBB, HBA2, NFKBIZ, COX8A, SUB1, HBQ1, CA2, KIAA1586, FADS2, TOP2A, SLC25A5, B4GALT5, LXN, GCLM, NCAPG, DRAP1, OSBP2, FGFR1OP2, PRDX4, HERPUD1, HSPA8, OSCAR, RANGRF, SUSD3, MT-ATP8, AHNAK, TAF9, HTRA2, DKC1, RASSF4, RPL41, TMEM176A, CCL4L2, POLE2, SRP68, SLC40A1, TSPAN13, CLEC4D, PELI1, RPS25, SRI, FCER1G, S100A6, APOBEC3G, DRC1, SLC1A5, PILRA, CLC, NHP2, STX3, MYDGF, PHF19, CCNB1, HMGB2, NAMPT, TLCD4, SEC11C, NUTF2, UBE2C, FUS, PIM2, NFIA, DBI, BRIX1, RPL31, RGL4, FAR2, EBNA1BP2, HBG1, DHFR, UGCG, CD3D, KIFC1, SLC29A1, EXOSC5, TMSB4X, SPCS3, AURKB, B9D1, APOBEC3C, ISOC1, HSPA5, CALR, ALDH1L2, RPS18, SPC25, OLR1, BLVRB, MSRB1, WARS1, SLAMF7, OLFM4, RPS29, FPR1, HSP90AA1, SAT1, LMNA, CD52, UBAC1, PTMS, RAB30, CIBAR2, TNFRSF17, PSMB8, KBTBD7, RETN, RPS6, IGSF6, POU2F2, GLRX, CD177, CST7, TTK, PPME1, KEL, UROD, ADA2, SDF2L1, HSP90B1, DNPH1, FCGR3B, CD69, TSC22D1, MARCKS, CAV1, C1orf54, TAGLN2, IRF8, CACYBP, SLC4A1, DMTN, PGLYRP1, LGALS2, SLC25A37, HBA1, MIF, FTL, RBP7, ANXA3, ALOX5, BIRC5, PAK1IP1, CCNA2, PA2G4, CDK4, ITM2A, ASF1A, SNRPB, SPTB, PRDX2, DEK, CEACAM8, ARG1, ZWINT, CD38, SOD1, MS4A6A, NME4, CD79A, TUBB, DPEP1, CALM2, CST3, RFLNB, AZI2, GCA, RGS16, TNFAIP6, CSRP2, MLLT3, MRPS9, ASGR2, S100A12, SCPEP1, HMGA1, TRH, EPB42, SNRNP35, HDDC2, CLEC11A, GFI1B, CD74, CD24, MPEG1, HBM, MINPP1, PAFAH1B3, GNL3, PPDPF, ADK, ANP32B, BOLA3, DIMT1, S100B, BLVRA, ADCY7, UCP2, FCGRT, HSPE1, FGL2, PBK, IGFBP7, TUBB4B, CLU, TMEM14B, AIG1, PTP4A3, INHBA, TUBG1, RNF5, EIF2AK1, TYMS, MGST2, UBE2T, HLA-DMB, PCNA, SMIM5, CENPN, SUCLG1, HMGN5, BCL2A1, H4C3, CD27, MCM2, GZMA, HLA-DRA, CRISP3, C5AR1, KLF6, CSF2RB, DNTT, NUSAP1, RHAG, MZB1, TPM4, KLF1, CENPW, STRADB, BEX1, EEF1B2, XBP1, SPAG4, SLC2A1, H2AZ1, CKS1B, MND1, RGS2, BIRC3, RGS1, ZNF467, ESD, SLC38A5, AZU1, NUDC, DYNC2I2, HINT2, SPDL1, CCT6A, CCL5, ABCB10, SLC11A1, RBBP7, NARF, RACGAP1, DUSP1, LYZ, PRKAB1, MAD2L1, HSPA6, APOC1, LGALS3BP, LDHB, RFC4, GZMK, CENPU, PPIB, DMXL2, MPC2, REXO2, RPF2, S100A9, MS4A3, SRP9, GIMAP4, NCOR2, SEC13, ITM2C, SAMHD1, PADI4, ADGRE3, DEFB1, CR1L, CTSG, FANCL, CEACAM1, CYP4F3, MRPL17, TMEM14C, DDX39A, NOTCH1, TIMM21, TSC22D3, CTSL, TPGS2, KIF2C, CCL3L3, PRC1, SELENOS, SGK1, AHSP, ELANE, IFI27, GGTA1, FOLR3, LCK, LRRC4, S100A8, LTF, ELP4, TUBA1B, MT1X, VDAC3, DNAJA4, CTSS, PPT2, CYSTM1, FAM107B, SNCA, SERPINF1, MRPS17, PRPS1, CITED2, TMEM63A, MCEMP1, LSM4, CHI3L1, H2AZ2, IFI44L, CNRIP1, RPS27, TFF3, RPA3, CTSE, VIM, FAM216A, RANBP1, MZT1, RNASE3, SELENBP1, JUNB, BEX3, NUF2, GMPR, ALAD, VNN1, FKBP11, RAN, TSPAN17, MRPS34, INKA1, TSPO, SCIMP, KNSTRN, ARL6IP1, LGALS1, CD14, S100A4, HP, YJU2, NMT2, MS4A7, CD86, HEBP1, PCLAF, FABP5, ACKR1, RGCC, LYSMD2, HSPD1, RUVBL2, CLEC2B, HMGB1, SDHD, CD1D, SVIP, MAL, TUBA1A, PLK1, EGFL7, S100A10, FAM178B, ROGDI, ARL4C, TNFSF10, PPCDC, GYPC, P2RY13, CCDC34, NDC80, SMIM10, VNN2, HPGDS, CRYL1, QPCT, MYL4, JAML, TPM1, CDCA3, H2AC6, AKR1C3, LMO4, EVL, SLIRP, HAGH, CAST, MMP9, SGPP1, ACSL1, LRR1, ANXA2, ATP5MC3, TK1, KLRB1, GLRX5, HADH, AQP1, GYPB, CSTA, PDIA3, APOBEC3A, NPM1, RASGRP4, COL17A1, CCNB2, FOS, ZNF346, ZNRD2, ALOX5AP, MAP2K3, RNASE6, P4HB, CSTB, JUN, YBX1, B2M, TPD52, CFD, PLBD1, GDF15, S100P, MNDA, PDIA6, PSMG1, CXCL8, KIAA0513, VCAN, GYPE, PPP1R14A, C11orf24, PPIA, ISG20, CRELD2, KIF11, VEPH1, FECH, IDI1, SLC28A3, EIF5A, METTL5, CDK1, KCTD12, HLA-DQB1, TFRC, AURKA, BCCIP, PTX3, ASF1B, HEMGN, TUBA4A, TMCC2, TSPAN2, NUCB2, PRSS57, HMGN2, MYC, CCL3, TMEM14A, SPATA1, RFESD, DUT, HBD, RBM38, C12orf75, HBG2, PLAC8, CEBPD, CORO2A, RFC5, SMIM1, SAE1, CPVL, ITK, HLA-DPA1, FTH1, LGALS3, RIPOR2, MMP8, CDA, TMPO, RPS26, GMNN, PHB1, NFKBIA, SLC15A4, ATP5PD, ATP5MC1, CEACAM6, CA4, SLC25A39, H1-0, TGS1, GIMAP7, G0S2, CDKN3, ZFP36, ECI2, CCT2, EEF1A1, CHCHD7, CISD1, CLIC1, FCN1, PIM1, INIP, LCN2, IGLL5, BTNL8, MANF, RAB10, DST, CYTL1, HK1, ADD2, CYC1, DEFA3, POLE3, ALAS1, CCDC82, RAD23A, ATP5IF1, JCHAIN, ALAS2, MPO, MT2A, MRPL24, TSPO2, MDK, LSR, IGLL1, SLC37A3, SELENOM, BPI, IER3, GGH, CYB5A, ANK1

Column: 13045_2020_941_MOESM18_ESM.xlsx-P04-Partial_remission-Supplementary_Table_9-4_Marker_genes_of_P04_in_UMAP_pre_and_post_regimen; 13045_2020_941_MOESM18_ESM.xlsx-P04-Partial_remission-Unnamed_7
Caption: most cells in P-extra 1-post overlap with normal cells (Fig. 5a and Supplementary Table **9**)  Additional file 18: Table S9. Marker genes in UMAP pre and post regimen
Genes (645): HPRT1, GZMA, CTSB, CCL2, HBA2, HTRA2, FTH1, UROD, GPATCH4, PEBP1, BEX1, CAMP, E2F4, ZNRD2, LTF, SLC39A8, AURKB, BLNK, RPS25, SNRPB, RPL23, TSC22D3, CXCL10, PCK2, CA3, NDUFAB1, XK, SMCO4, MRPL1, IL3RA, KLRG1, DDX39A, CALR, RPL22L1, STAT4, SERBP1, MEI1, RPS13, MT2A, ANK1, MDK, PSMD14, CSTA, SLC43A3, COMMD4, GADD45GIP1, EPRS1, MAFB, LPXN, IFITM2, GGTA1, CD52, TFRC, GAR1, OLFM4, PRDX4, DIMT1, FAH, RPS7, DYNC2I2, NUF2, CDCA7, LYSMD2, RPL7A, CD1D, CTSS, SLC38A5, CENPU, VPREB3, TNFSF10, MYL4, CD38, RUVBL2, GSN, HSP90B1, ALAS2, CTSL, BTG1, TMEM14B, CSNK1D, C12orf75, PSMB5, DNPH1, POLE2, SLC7A7, PLBD1, IL1RN, DDX18, CYBB, CTSG, CDK1, SNRPE, CA1, SRI, STXBP3, ID3, ATP8A1, RNF13, PPME1, CSF1R, FADS2, H2AC6, PTTG1, MLLT3, RHCE, TK1, PILRA, CRELD2, CD79A, PRDX2, NOP56, VSIR, ASGR2, AHNAK, TAF9, DDX1, PPT2, COL17A1, HLA-DQB1, DYNLT5, EEF1B2, GNLY, ADK, NARF, ACY3, FFAR2, FKBP11, CST3, GYPA, EVL, POLR1F, PPIA, C1orf35, ZMYND8, FECH, GZMK, UBE2C, BPI, CCL4, FKBP4, LAMP5, NDUFAF2, DIPK1A, PPP1R14B, DECR1, SERPINF1, PRSS57, VPREB1, H2AX, EIF5A, SLFN11, MS4A3, ZFP36L1, MS4A7, TNFAIP6, TIMD4, MMP9, ALOX5, C3AR1, RPL34, CYCS, LPAR6, DRD4, RGS2, GIMAP7, LGMN, PERP, HSPA8, RFC4, MPEG1, GZMM, ISG15, SNCA, AKR1C3, MANSC1, TUBB, RAD23A, HAGH, GATA1, HSP90AB1, SPON2, PSMC4, SMIM1, RHAG, PPIB, P2RY13, TRAT1, TSPO, SEMA4D, RPL27, SP110, FAM178B, MYOM2, FCER1A, CD7, CENPV, CCNB2, PDCD5, GMNN, STX3, RANBP1, CD86, CKS1B, ID2, FUZ, CAST, CLC, RFESD, TUBB4B, MINPP1, AAK1, HMGA1, SMUG1, KPNA2, IL1B, SLPI, ELANE, MLC1, TSPAN17, TFF3, CKAP4, TMEM176B, WARS1, MFSD2B, PRTN3, CD74, DSN1, CACYBP, CR1L, LILRB1, RPLP1, HERPUD1, HSPA5, SAMHD1, HSPD1, MYDGF, RASD1, NUCB2, CLEC11A, ITM2C, HLA-DMA, LCK, C1QBP, SMIM5, GZMB, INKA1, S100A12, KIF17, MZB1, CCL5, IRF4, CCNA2, IFTAP, CHI3L1, MGST3, GFI1B, UBE2T, MARCKS, ECI2, CLEC2B, FBXO7, VDAC3, DNTT, CEACAM8, CD14, KCNH2, PSMG1, KLRD1, CRLS1, TFR2, FCER1G, MPO, HBA1, MT1E, DENND2D, BEX3, RETN, ARL4C, IFITM3, NUDT5, CPNE5, LILRA4, RRM2, HBQ1, FPR1, RPL41, HNRNPA1, MIS18A, GBP1, PSMA5, ANKRD37, CX3CR1, REXO2, SLC4A1, DTYMK, METAP2, HLA-DQA2, AMMECR1, ACSL6, ISG20, HSPE1, IFIT1, CYC1, NUCKS1, ZWINT, ALOX5AP, HES6, IMPDH2, MRPL17, PCLAF, RPS18, PA2G4, CHAC2, LGALS3, FAR2, ATP5F1C, PRKCH, RGL4, SLC25A37, ATIC, PYHIN1, PSMA3, CA2, S1PR1, PSMD9, GIMAP4, CLEC4E, BOLA3, HACD3, FCAR, DNASE1L3, LDHB, SLAMF7, PGLYRP1, RPS29, PCNA, AP2B1, HMGB1, EGFL7, LMNA, ATP5IF1, IFI27, FGL2, YBX1, NUCLEOLIN, KCTD12, IGFBP3, CMTM2, RAB31, LXN, APOBEC3G, HSP90AA1, PMPCB, RPL26, TUBG1, CD36, ODC1, HLA-DRA, SLC25A5, FCGR3A, DDOST, RPS21, HP, TUBB2A, SH2D1A, CPVL, DYSF, KLF1, SLC29A1, SCT, TUBA1B, SEC11C, MANF, FLT3, RPS27, RPL27A, LRRC25, NPM1, SPINK2, IFIT2, CAPN2, DKC1, XCL2, CD8B, PNPLA2, CD68, NKG7, TPGS2, S100A6, TGFBI, STAMBP, PYCR1, BPGM, U2SURP, VNN2, BIRC5, DNAJA4, ERH, PTMA, ATP5MC1, CIBAR2, DRAP1, CDA, SMIM24, RRP7A, HSF1, BASP1, RNASE3, FCRLA, FABP5, JCHAIN, SOX4, PAK1IP1, MRPS34, HMBS, GYPB, CHIT1, S100A10, RPS2, MT-ATP8, MRPL3, ALDH1A1, PLEK2, STAMBPL1, SOD1, RNF130, CHI3L2, SMC4, TMPO, EIF2AK1, TMSB4X, SNRNP25, PIM2, PAICS, PRF1, UCP2, N4BP2L1, TIMP1, ARG1, BRIX1, TYMS, FEN1, RINL, AKAP19, FCGR3B, SUB1, MRPL39, HMHB1, HBM, EPB42, PIR, SAT1, RPS26, GINS2, SLIRP, CD177, FHL2, NOP16, CDC20, RNASE2, PDAP1, CENPH, ARL6IP1, VCAN, RAN, METTL5, GYPC, DUT, S100A4, IGLL1, FCN1, MPST, GGH, DNAJC9, LGALS2, SLC2A1, ARV1, BTK, HBB, MRPS9, PES1, H1-0, PIWIL4, CDK4, LCN2, RPS27A, ALAD, S100P, HLA-DPA1, S100A8, OAT, IGLL5, UAP1, PCCB, EIF2AK4, CD2, MPC2, GCLM, SELENOM, TLE5, TRAP1, G0S2, SERPINB10, JAML, RPF2, FAM13A, PTMS, ACKR1, LGALS1, B2M, IRF8, MRPL14, HLA-DPB1, PXMP4, ANXA3, LY96, NME4, MAD2L1, KEL, RPL38, FCMR, DERL3, HBD, KCNE5, IL2RB, CST7, AHSP, BLVRB, SIGLEC9, HMGB3, TESC, COPS3, CCT3, H4C3, ADD2, CD24, RPLP0, NCOR2, TMEM14C, HLA-DRB1, TPD52, MNDA, FGFBP2, DEFA3, CD300E, MS4A6A, GMPR, ANP32B, PPA2, CLEC4C, IL32, APOC1, MRPL35, CEACAM6, EPCAM, HEBP1, BIRC3, NOP58, MCM7, SPARC, HLA-DQA1, TPM1, PLPP5, LTB, MGST1, CLEC2D, RPL24, CYSTM1, RBBP7, RMC1, SRM, SPAG4, RPL37A, RMDN3, CD3D, HLA-DMB, ANXA2, S100A9, PHB1, EEF1AKMT2, PRMT6, TSPAN13, TUBA1C, CCT2, DUSP1, XBP1, HOPX, PLD4, HDDC2, IGFBP2, CLDND1, SACK1D, PTAFR, ITM2A, MYC, RPSA, PLK1, TCN1, EEF1E1, TPM4, SLC25A39, CPOX, CCDC25, NME1, HMGB2, APOBEC3C, TCF4, RRM1, SERPINA1, CKS2, MMP8, EEF1A1, SCIMP, CYP1B1, DTL, ASF1A, FOLR3, SRGN, RUVBL1, CD3G, UBAC1, CCT6A, UROS, DERA, TLCD4, HMMR, NUSAP1, FN1, ALAS1, DEFA4, MCM2, COX6C, AZU1, RPS24, STRADB, EBNA1BP2, ATP5MC3, NHP2, GPR183, HEMGN, RPL31, PRPF19, ST6GALNAC4, CDKN3, CFD

Column: 13045_2020_941_MOESM16_ESM.xlsx-Supplementary_Table_3-Unnamed_2
Caption: peripheral blood mononuclear cells (PBMCs) from our previous study to get a total of 1**3**  Additional file 16: Table S3. Marker genes of PAGA analysis. Table S4. Clinical characteristics. Table S5. Marker genes of AML BMMCs. Table S6. Common and unique genes in HSPCs and AML progenitor cells vs. myeloid cells
Genes (90): CHMP4B, TESC, CHAMP1, LILRA2, SLC24A4, DNASE1L3, DIPK1A, CD96, KLHL27, ZBP1, NADK, HRH2, HYLS1, MEGF9, ETV7, IL17RA, KIAA0513, WIPI1, IPCEF1, SOWAHD, NLRP12, CBX4, APOBEC3H, EPHX1, CD101, KCNK6, SNX18, KCNE3, SIRPA, MAST3, GLT1D1, IL1RN, C3AR1, POU2AF1, PLEKHG3, RUNDC1, MAN1C1, SPRING1, UNC93B1, C5AR2, TNFSF14, PRKCD, OTULINL, HSPA6, CMKLR1, SIRPB1, APOLD1, SH3BP5L, ELMO3, CTSZ, BIK, IRAG1, KNSTRN, CLEC4E, CPM, LTB4R, PSRC1, ZNF780A, PPP1R3D, SLC30A1, TMEM71, ARSG, PTAFR, PAG1, FPR2, NLRC5, OSCAR, CPOX, CD200R1, IQSEC1, NPL, LPCAT1, CHST2, BLOC1S3, ATP11A, CPNE5, PTPN22, PDE3B, TMEM170B, DGAT1, PDXK, CELA1, AKTIP, JAZF1, ABHD5, DNAJC5, KIF21B, CLCF1, TLE1, NFAM1

Column: 13045_2020_941_MOESM16_ESM.xlsx-Supplementary_Table_3-Unnamed_6
Genes (89): NSG1, FCMR, TLR10, ZSCAN32, CLIP4, PRAG1, ECRG4, FLT3LG, KTI12, METTL18, SH3YL1, RTP4, HBB, TRABD2A, FBXO32, NMRK1, STAT4, BANK1, CCR7, LRRN3, KLHL26, RRAS, SESN1, GOLGA1, BLK, LTA, PRDX2, TNFRSF10A, ACTMAP, FTH1, AP1G1, MS4A1, ZNF287, CA1, SNURF, P2RX5, HNRNPA1L2, CRTAM, PPP2R5B, YPEL3, ZNF264, SLC25A33, SPATS2L, DRC2, SLC4A1, ALKBH6, CDC37L1, GYPA, ZNF821, ANXA2R, SUSD6, AMN1, TMEM128, BLVRB, HBM, PLEKHB1, HBA1, ZBTB1, BCDIN3D, SMAD3, HIVEP1, CLEC2D, HAPLN3, NELL2, APOBEC3D, BRAP, FXYD7, TNFRSF13C, NCR3, ELMOD3, AHSP, MORN3, CXCR5, RRN3, HBD, DUSP2, OXNAD1, GATA3, RUBCNL, MED19, FCER2, HBA2, URGCP, C1orf56, SLC38A6, HIVEP2, PLEKHA1, GTF2IRD2, ZNF331

Column: 13045_2020_941_MOESM16_ESM.xlsx-Supplementary_Table_3-Unnamed_10
Genes (86): LPAR5, BNIP3, EFNA4, COG1, SNAP47, INPP5K, RNASEK, SRGN, SPHK2, RASA3, RASSF7, GATA3, MPO, PHF1, FBXO44, PATL2, SYTL3, TARS3, SYTL2, SKAP1, ENPP5, IP6K1, TNFRSF18, FLT3LG, IL11RA, ZC3H12A, NMT2, APBB1, ITPRIPL1, MORN3, CD40LG, MEI1, CISH, KIZ, DTX3, MUTYH, CWF19L1, OBSCN, SFI1, ZNF181, ANKZF1, TNFRSF4, RIC3, HIP1R, AZU1, LMF1, SCAMP4, EOLA1, SH2D3A, TMEM204, SCML4, PCNX2, ELANE, OXNAD1, IGHMBP2, SMAGP, NSMCE3, CYP2R1, PPP1R3B, PPP1R16B, U2AF1L4, CLSTN3, MIB2, PRKCQ, CRTC2, GNB5, PRR5, FDXR, DEFA4, PARP15, ORMDL3, ZNF324, RCAN3, MED9, ZNF419, GIPC1, EPHX2, ZSCAN16, TMEM140, TTC9, PLEKHB1, KLF12, ZNF276, BACH2, LY6G5C, EVA1C

Column: 13045_2020_941_MOESM16_ESM.xlsx-Supplementary_Table_3-Unnamed_14
Genes (82): RAB39B, UCKL1, RMC1, DPH7, YARS2, GRAP, CALHM2, R3HCC1, KMT5B, PRR5L, CNBD2, DRC9, RBM48, RETSAT, SPOUT1, S100A8, PARN, AP3M2, TEPSIN, ZNF880, PJA1, GNB5, CERS5, MRM3, TAP2, LCN2, DHFR2, SERGEF, ATP6V0E2, FOXO4, BAG5, IL11RA, PNMA1, CLN3, TRIM68, S100A9, MAP2K5, PORCN, ZNF599, FCHO1, SERPINB9, EXT2, TAF6, PHLDB3, LNPK, TNFAIP3, SYCE1L, HSPA14, KIAA1191, ZFTRAF1, TSPYL2, SMAGP, ZNF14, TIPE1, TAB1, SDHAF4, SGSM3, TMEM187, GIT1, TRIM5, TRIB2, KLC2, DDX49, RGP1, EMSY, ERBIN, COG1, TMEM267, EFNA4, CNPY4, APBB1, TNFAIP1, ZNF444, PGGHG, IKZF5, RNF125, TUBGCP5, ULK3, IRAK4, WDR55, IGSF8, PCGF6

Column: 13045_2020_941_MOESM16_ESM.xlsx-Supplementary_Table_3-Unnamed_18
Genes (87): ULK1, SPAG5, EPG5, SLC49A4, CEP120, IGF1R, ZNF513, CSRNP2, FBXO30, CILK1, CEP128, IL1R2, STK11, ARHGEF37, KEL, BCLAF3, UBTD1, GLCCI1, STARD5, BRCA2, ZNF845, TEX2, FCN1, TRERF1, SIMC1, FBXO46, RANBP10, NATD1, ZBTB18, CENPF, TTPAL, ABCB10, YOD1, C2CD2L, C2CD3, EPX, GAB1, SUCNR1, CDCA8, DUSP16, CCDC15, OTUD3, EME2, TMEM92, CCNYL1, ADO, SLC14A1, MTOR, KCNJ15, KBTBD6, SLC7A5, ATP7A, BMX, CATSPER2, TBC1D2B, ATAD2, MANSC1, RMI2, GBA1, DNMBP, ZNF318, TRPM2, FBXO5, PER2, TPX2, ARHGAP19, ECT2, FMNL3, SIPA1L3, AURKB, GCLC, ZNF398, TRIM9, GPD2, AP4E1, WDR7, NUF2, ZNF778, HEATR5A, KIF18A, RPS6KA2, SFXN5, ZFAND4, PIERCE2, CA4, TNFAIP6, ABCA5

Column: 13045_2020_941_MOESM16_ESM.xlsx-Supplementary_Table_3-Unnamed_22
Genes (87): PATL2, PPP1R3B, EPHX2, DIDO1, RGS3, ZSCAN16, CDK17, ANKRD46, CDC26, LYZ, MEI1, C11orf68, PHF1, HAPLN3, ZNF506, B2M, TBC1D4, TRIM5, ZBTB2, ERN1, RETREG3, ZNF266, SH2D3A, ENPP5, PYGB, ZNF138, ATOSA, TNFRSF4, EPS8L2, TBC1D31, ZNF419, LGALS1, KRABD5, CD74, CST3, RNF19A, COQ10B, ITPRIPL1, GNB5, ZNF14, ILRUN, ULK3, HIVEP1, CLYBL, TWF1, RCAN3, KHNYN, AKAP8L, MED9, ZNF468, SH3YL1, TRIM13, FTL, HLA-DRA, NPIPB15, ANXA2, SLC25A32, OBSCN, MAP2K5, BACH2, PPIL2, PJA1, GIT1, SAMD8, L3MBTL3, CRY1, RETSAT, UBXN2A, S100A4, ENGASE, LY6G5C, RAB39B, CFL2, IZUMO4, SBDS, CHCHD6, KLF12, SMAGP, EEF1AKMT2, METTL14, TNFAIP1, CRY2, IL11RA, ZSCAN32, CCSER2, NLRC3, C21orf91

Column: 13045_2020_941_MOESM16_ESM.xlsx-Supplementary_Table_3-Unnamed_26
Genes (87): ANKFY1, S100A11, HEATR5A, SERPINA1, CST3, SLC15A2, GPD2, IFITM3, PLD1, CEP120, TPX2, SAT1, MCM10, ZNF318, OTUD3, RMI2, IGF1R, GALNT3, PHLDA1, PSAP, PKP4, BRIP1, LGALS12, ZXDC, KBTBD6, DGKG, PLEKHA8, ANKRD33B, SPC24, CRACR2B, BRCA2, ZBTB34, TEX2, TRERF1, ECT2, C2CD3, ADO, REPS2, FBXO46, MICALL2, LRRK1, DEPDC1B, FSTL3, CCNE2, RYK, TTPAL, GAB1, POLE, TRPM2, RRAGD, PLCB3, EPX, DAPK2, PER2, SIPA1L3, DEPDC1, HTRA3, NSD2, RAB44, ATP8A1, MED26, DNA2, STXBP5, RECQL4, TNFAIP6, FBXO30, WDFY3, RALGAPA2, SFXN5, AP4E1, HLX, FCGR3A, FTL, TAF4, IRAK2, CENPE, ZDHHC13, NEMP1, IL1R2, KEL, CPEB2, SPAG1, DNMBP, ZNF90, C2CD2L, ADGRG3, ZNF513

Column: 13045_2020_941_MOESM16_ESM.xlsx-Supplementary_Table_3-Unnamed_30
Genes (89): PER2, CXCL1, NUF2, SIPA1L3, ABCB10, OTUD3, GCLC, FBXO30, AP4E1, SPTA1, C2CD2L, CMTM4, KEL, SPC25, CCSAP, GNA11, KBTBD6, BRCA2, MANSC1, ROPN1L, ZNF845, ADO, FICD, MED26, CENPF, SLC14A1, ECT2, TTPAL, GAB1, TBC1D2B, STARD5, DUSP16, RANBP10, CEP120, SUCNR1, HLA-DRA, RPS6KA2, CCDC15, TPX2, STRN3, UBTD1, DDIAS, FBXO46, ZNF398, CSRNP2, STK11, IL1R2, KIF15, FMNL3, PIERCE2, HLA-DPA1, ARHGAP19, SLC49A4, ZNF318, GPD2, SIMC1, CHAC2, RMI2, NATD1, TNFRSF10C, TRPM2, CA4, EPX, PHLDA1, ZNF513, WDR7, SFXN5, SPAG5, ULK1, DNMBP, TENT5C, GTSE1, GLCCI1, TNFAIP6, HLA-DQA1, HEATR5A, ATP7A, C2CD3, TMEM92, AURKB, KCNJ15, CDCA8, VPREB1, TEX2, BMX, GEN1, ZBTB18, IGF1R, CCNYL1

Column: 13045_2020_941_MOESM16_ESM.xlsx-Supplementary_Table_3-Unnamed_34
Genes (85): FSTL3, NEMP1, ZDHHC13, ZBTB34, C9orf40, RALGAPA2, PKMYT1, MICALL2, PLEKHA8, MROH6, VDR, ZMYND19, FIGNL1, PLD1, RYK, LRRK1, RABGEF1, ZFX, PRUNE1, STXBP5, SPAG1, IGF1R, PHACTR3, FGFR1, PHLDA1, E2F1, HAL, REPS2, LGALS12, TCF20, DNA2, ANKFY1, RAB44, DAPK2, SYNJ1, BRCA1, RCAN1, ATG2A, WDFY3, PLB1, MELK, MVB12B, HEATR5A, C2CD3, CPEB2, COQ8B, TRERF1, ATAD2B, DCLRE1B, BUB1B, RAD54L, SLC15A2, ZNF90, FGF13, MRGBP, TAB3, DEPDC1B, CRACR2B, KMT2D, IRAK2, SHCBP1, KMT5C, UHRF1, SLC12A2, DGKG, CDCA5, SLC68A1, ZNF516, ANK1, MASTL, KIF18B, TAF4, PLCB3, KBTBD6, ITPKA, B3GLCT, GALNT3, PKP2, DACH1, NNMT, CABLES2, ZNF75D, ZXDC, PXYLP1, ANKRD37

Column: 13045_2020_941_MOESM16_ESM.xlsx-Supplementary_Table_3-Unnamed_38
Genes (88): MED19, DDX60, GOLM2, ARL14EP, HIVEP1, SEL1L3, TMEM41B, EARS2, TMED7, DNAJC14, CREM, ZNF287, ELAC1, PEX3, ARPP19, HAPLN3, GGCX, KIAA0040, MTM1, CGRRF1, DHX16, SESN1, ZSCAN29, ANAPC4, ARMCX4, SPATS2L, TRUB1, CEPT1, CLYBL, GAB3, SAMSN1, GBP3, TMEM263, UBE2G1, GK5, ZC3H8, CDC37L1, ZSCAN32, KLHL26, CDS2, TMEM128, APOL2, JRKL, C17orf75, GOLGA1, COG3, ZBTB22, MOCS2, TMEM176B, SH3YL1, TSLIG3A, INTS8, GPHRB, RNF14, GCC1, ZNF558, NPIPA1, NSUN3, TMEM170A, NCK1, ZFP62, ZMPSTE24, ZBTB1, SCAPER, NPC1, CAPN7, IRF2BPL, CHCHD6, PPWD1, MSMO1, RRN3, NAGLU, ZNF264, ACTMAP, SLC25A32, SLC38A6, PIGX, GLE1, AP1G1, ZNF331, DDHD1, WDR70, TBC1D4, SLC35B3, ELL, PRXL2C, GTF2IRD2, RIGI

Column: 13045_2020_941_MOESM16_ESM.xlsx-Supplementary_Table_3-Unnamed_42
Genes (88): CENPF, TENT5C, LAMC1, CA4, ABCB10, DNMBP, CCSAP, JAG1, CDCA8, CXCL1, DDIAS, PHLDA1, PER2, UBTD1, TEX2, FMNL3, AP4E1, BRCA2, FBXO46, ZNF398, TTPAL, SPC24, CEP120, GLCCI1, EIF2AK3, KIF14, CDKN2A, SFXN5, TBC1D2B, MMP25, MANSC1, NCEH1, AP5B1, C2CD2L, CHAC2, TMEM92, FICD, ECT2, GAB1, C2CD3, KBTBD6, BMX, WDR7, CENPE, RMI2, DUSP16, SLC14A1, CSRNP2, ZNF318, KEL, KIF15, SUCNR1, TNFRSF10C, OTUD3, STARD5, SIPA1L3, FBXO30, STK11, ZBTB18, GCLC, ATP8A1, ATP7A, GPD2, ZFP69, ARHGAP19, RRM2, KCNJ15, GTSE1, RPS6KA2, MED26, TNFAIP6, IL1R2, SPTA1, EPX, ZNF513, CMTM4, SPC25, NATD1, TRPM2, STRN3, ROPN1L, ANKRD33B, SLC49A4, SPAG5, ADO, NUF2, RANBP10, GEN1

Column: 13045_2020_941_MOESM16_ESM.xlsx-Supplementary_Table_3-Unnamed_46
Genes (87): HILPDA, CD74, CCNYL1, H2AC20, APC, SLC26A2, CKAP2L, WIZ, MOB1B, SGMS2, MTFR2, QSOX2, OTUD1, ATP8B3, LACC1, ERMAP, OTUD4, GINS3, CDAN1, TENT4A, DRC12, CATSPER2, MYSM1, CENPP, DMC1, CENPO, SIRT1, VPS13B, FAM20B, TBC1D22B, PLK4, ATP9A, EXO5, CMTM2, ZNF605, BCL2L2, ATP13A2, MFN1, PIP5K1B, SMURF1, CILK1, SLC25A16, MTMR12, TAF2, ITGA6, RAPGEF2, CHM, PDP2, ENO3, TDRD9, WWC3, SPTLC1, ZSWIM1, NACC1, SLC25A51, XYLT1, YOD1, MBNL3, ZNF438, STRN, ZNF778, IPMK, KDM6B, EME2, MTOR, USP9X, SLC38A12, FIGN, BCLAF3, TESK2, ABCA5, ZNF202, S100B, STK35, HIP1, FBXL4, JRK, CEP128, CDC6, SIK2, ZNF639, ZKSCAN5, RTTN, TNFRSF12A, FCSK, ZNF236, KIF18A

Column: 13045_2020_941_MOESM16_ESM.xlsx-Supplementary_Table_3-Unnamed_50
Genes (81): ASGR2, RENBP, CCR1, TREM1, LTA, TNFRSF13C, NFATC1, STAMBPL1, CYP27A1, TIAM1, SCIMP, CCR7, CD40, SLC67A1, DHRS3, MACROD2, CXCR5, TLR5, RELL2, MS4A1, CD79A, IFFO1, RRAS, BANK1, LY86, IL16, SLC11A1, HNMT, CAVIN3, P2RX5, APBB3, GPBAR1, AXIN1, SGSH, SPIB, SMPDL3A, FCER2, APOBEC3D, ZBTB24, FCMR, KDM5C, HMOX1, BLK, ARHGEF10L, B2M, MAP3K7CL, LRRN3, MORN3, SMG9, AOAH, TLR10, RUBCNL, STAB1, ZNF385A, ECRG4, CRTAM, KCTD10, DOK2, NELL2, TMEM150B, FOLR2, CIMAP1B, WDFY4, CD19, GIMAP1, CD1C, SLC27A3, TFEB, MICB, GIMAP8, CA11, PF4, HPSE, PRDM4, CLEC7A, IRF8, ZCCHC18, NRG1, CD163, NSG1, CLEC10A

Column: 13045_2020_941_MOESM16_ESM.xlsx-Supplementary_Table_3-Unnamed_54
Genes (83): AXIN1, TIAM1, MS4A1, SLC68A1, CC2D1A, CCNQ, ZNF808, CDK16, EEFSEC, TNIK, NLRP1, CYP1B1, FCER2, SGSH, CCR1, CD72, SLC26A11, ECRG4, BLK, BANK1, LTA, ZNF467, TREM1, APBB3, JAML, ABCA2, PLCG1, CCR7, CD1C, NUAK2, SLC7A7, MACROD2, HMGN4, CLEC7A, CYP27A1, TFEB, KLHL21, APOBEC3D, ITPK1, HOMER3, TNFRSF13C, CYP2S1, P2RX5, CARD11, LRRN3, NRG1, ZNF708, CD163, ASGR2, ST3GAL5, PRDM4, CATSPER1, CD300LB, LPAR6, GIMAP1, TLR5, MAP3K7CL, NPEPL1, DBP, RUBCNL, LY86, PDK4, ARHGEF10L, NELL2, TMEM150B, GPBAR1, ZCCHC18, FAM110A, CLEC10A, NSG1, SNN, MTMR11, TLR10, CAMK1, GIMAP8, GTPBP10, ZNF385A, CRTAM, HMOX1, FCRL1, STAB1, KLHL36, CXCR5

Column: 13045_2020_941_MOESM16_ESM.xlsx-Supplementary_Table_3-Unnamed_58
Genes (92): ZFPM1, CAPRIN2, NCAPH2, TMEM86B, UVSSA, FBXL4, GSTCD, PDGFC, MAP3K4, FNIP2, MDC1, ZNF93, TRIM23, ARL6, LCLAT1, PI4K2B, TAF5L, CCDC71L, HCFC2, TAF2, CACTIN, ENTR1, KCTD9, NAB1, LOXL3, TTC7B, ATRN, CSNK1G1, BAHCC1, JRK, ZNF613, KCNK5, SSH1, TCFL5, TBC1D22B, FKBP9, TRIM59, LETM2, CCDC125, SLC38A12, MATN2, YRDC, STPG1, RNF144A, XPO4, TMEM144, GABBR1, GRB10, ALDH4A1, CHEK2, ICE1, LIN54, ZKSCAN5, FAM20B, WDR76, BCORL1, ZNF507, BRAF, KSR1, ZNF839, POM121C, MON2, DCUN1D2, APC, TBC1D24, ZNF718, KCTD2, ERMAP, SOCS5, LNX2, RBKS, HIP1, SGMS2, CCDC61, ATP8B3, ZNF710, ZNF438, TECPR2, DOT1L, PAXIP1, ZNF768, EIF4ENIF1, INKA2, SENP1, PELI2, ZNF654, SLAIN1, MTHFSD, QSER1, TIGD2, CHM, MTMR1

Column: 13045_2020_941_MOESM16_ESM.xlsx-Supplementary_Table_3-Unnamed_62
Genes (88): SSH1, NME8, LRRC1, SMTN, ZNF616, ZNF507, GTF2H2, JRK, KANSL1L, STPG1, DOT1L, PDGFC, H2BC15, CAPRIN2, KCTD9, ZNF839, ROCK2, CEP192, ZFPM1, MON2, OCRL, ARHGAP33, ICE1, MTMR1, RNF144A, EIF4ENIF1, YRDC, HCFC2, NCAPH2, ZNF768, SCRIB, ZG16B, SACK1D, TCAP, DCUN1D2, LOXL3, TRIM59, ORC6, SENP1, TCFL5, PRR14L, RNASE1, LCLAT1, PLS1, XPO4, CHEK2, STK39, GSTCD, MTHFD1L, TECPR2, KMT2D, SLC7A1, ZNF718, MATN2, EPC2, TBC1D22B, EEIG2, TAB3, BCORL1, NUP155, CLEC16A, SLAIN1, MAP3K4, LNX2, WDR76, TBC1D24, FAAP24, TTC7B, ARL6, COL18A1, ATRN, ZNF613, ENTR1, ZNF93, KCTD2, CASZ1, GRB10, TMEM86B, RUFY2, CSNK1G1, CCDC61, MAST2, CHKA, BAHCC1, TMED8, INKA2, CCDC71L, MDC1

Column: 13045_2020_941_MOESM16_ESM.xlsx-Supplementary_Table_3-Unnamed_66
Genes (82): ZNF331, KLF12, DYNLT3, DUSP11, OBSCN, NMT2, CRACR2A, CREM, FAABTP, CCSER2, CD40LG, CFL2, PRKCQ, AGK, TBC1D31, NSMCE3, ANKMY1, RINL, CRTC2, SESN2, PATL2, LY6G5C, LYRM9, C21orf91, TBC1D4, ZNF266, HAPLN3, URGCP, RFTN1, PMPCA, SH2D3A, ZSCAN32, CLSTN3, C3orf38, GIGYF1, TMEM106B, PORCN, GNB5, CHCHD6, MEI1, PPP1R3B, CCL5, ZFP90, LMBR1L, TTC9, DCP1B, EPS8L2, APOBEC3G, LPAR5, BTN2A1, ULK3, ENGASE, L3MBTL3, FAM13B, C12orf75, GIT1, TNFRSF4, STAT4, SKAP1, DTX3, SH3YL1, IL11RA, C1orf21, SMAGP, RCAN3, KIZ, EPHX2, ZBTB2, SNURF, ENPP5, CYP20A1, APBB1, BTN3A1, FLT3LG, GIPC1, ITPRIPL1, SUPT3H, BBC3, CRY2, PRR5L, TMEM140, MAGEH1
